Gene lists read by software from the paper's tables and supplementary files (Rummagene). Names were converted to human gene symbols, whatever the organism studied; row order is not kept.

Genes (614): ARHGAP12, SEC24B, SPTY2D1, SACM1L, CLOCK, SEC24A, SCAF11, LARP4B, CLASP2, NIPBL, PARD6B, CDC23, PRDM10, KIF13A, TRIO, RYBP, ARL8B, CENPO, TNKS2, GPD2, AFF4, HECTD1, ARHGEF12, ZNF280D, BBX, PPP6R3, PWWP2A, LIMA1, STRN3, ANKRD52, CEP120, UHMK1, ELF1, ARID2, GPM6A, TANC2, ATXN2, ZNF197, RBM12, TAF4B, RABEP1, MARCHF6, MBTPS2, USP32, AFTPH, WDFY3, YTHDC1, IDE, BLTP1, MIER3, TBC1D15, ARF6, ZNF236, ADAM22, MINDY2, ZFYVE16, BLOC1S6, MBNL3, SON, CDC42, GIT2, FBXL3, NUMB, YPEL2, PRPF39, MRTFB, CANX, CLCN3, FAM120A, TOP1, KIF16B, DCAF8, IPO11, SLC30A5, SELENOT, ADAM10, TASOR, CAMLG, SLC9A6, ERBIN, TMEM167B, KLF5, FAM13B, SUCO, SAMD8, NBEA, TRPS1, PPP4R2, DMXL1, TENT2, WASF1, ATF1, CNOT2, MEX3C, CPD, CASD1, TMEM87A, ZNF711, SREK1, UBE3A, TLK1, KANSL1, FAR1, BDP1, GLCCI1, IQSEC1, FRYL, STYX, CCP110, MAP2K4, MAP3K1, ZNF644, SNX9, NUFIP2, RAP2B, SERINC3, FBXO38, QSER1, CHD6, TNFRSF21, RAB14, DDI2, CSNK1G1, GCC2, YIPF4, ZNF800, ANKRA2, SRGAP1, IPO5, NCK2, LPGAT1, ZNF652, RNF11, E2F3, MATR3, DICER1, FEM1C, YAF2, RPS6KB1, MED13L, SYDE2, MYB, CDKN2AIP, ZFYVE26, SP2, RALGPS1, STARD3NL, PPP1R2, CSNK1G3, RBM24, ZBTB43, INTS2, MAT2B, CWC22, USP34, CLTC, REEP1, APC, DCAF5, BTBD10, BRPF3, LATS1, CSRNP2, WDR44, FBXL17, KLHL15, SLAIN2, BAG4, BRWD1, ZBTB41, ATXN1, SAMTOR, CHD1, LRP12, NPTN, SCYL3, CREBBP, ELF2, RBM5, L2HGDH, CAB39, HECTD2, NCOA3, DAZAP2, NRBF2, RBM47, VEZF1, SLC35F3, CCNJ, PTPRG, IRS1, KLHL28, CDK19, PPARGC1A, TBC1D19, LMBRD2, SLC35F5, TGOLN2, EPS8, ARFGEF2, RBM27, LRP6, SKI, CERS6, SLC22A5, RB1, LARP4, CCDC117, FNDC3A, WDR7, ITPR1, UBR3, ASAP1, GAB1, SLK, RICTOR, ADAMTS9, REST, TWF1, DIP2B, DCP1A, MAGI3, SLC38A2, SYNCRIP, NRIP1, CEP55, CHIC1, FRS2, SPOPL, NCOA2, WNK3, ZBTB11, CCNY, IKZF4, SNRK, KLF11, C5orf15, SETBP1, NFATC3, RAP1B, DENND1B, LCOR, RTF1, C5orf24, RAB11A, SIX4, ARFGEF1, ABI1, RELL1, MAST4, SETD1B, PTPN12, AKAP11, TET1, CDK17, RNF141, NCOA1, HS2ST1, PAIP2, CDC25A, CERT1, E2F5, NOVA1, ID1, HBP1, MTMR9, TM9SF3, BZW1, INTS6, ZBTB5, SNX13, PIK3C2A, UBE2K, CIT, RAD23B, BCL2L2, SLC35G1, EEA1, SETD7, STC1, ZNF217, RAPGEF4, PTEN, TBC1D12, PJA2, ZBTB6, BPTF, HNRNPLL, DHX29, EFCAB14, WAPL, R3HDM1, KIF3B, SINHCAF, FAM135A, TRIM37, DDX46, TMEM161B, RFX7, GXYLT1, DPP8, HERC1, MED12L, DHX40, PURA, AKAP9, ZFC3H1, TCF12, CGGBP1, HNRNPK, C2CD5, VAV3, PHF2, CPEB3, MBNL1, PPP3R1, TRIP11, ITGA6, PPIP5K2, USP6NL, UBFD1, RAB5A, GMFB, ARHGAP32, AGO1, CNIH1, YIPF5, ZBTB4, TAF5, ARFIP1, RAB11FIP2, RIC8B, GLCE, ZFAND6, XIAP, MBD5, NBR1, STK38, ANKFY1, LMLN, FBXW11, BICD2, BCL11B, SP1, TNRC6A, BAZ2B, LRRC1, KIF23, KDM6A, ATG14, U2SURP, OGA, BCL2L11, MSL1, MARCHF5, GOLT1B, SOCS6, TOB1, ZSWIM6, SYT1, TENT4B, CADM2, ZFHX4, COG3, HCFC2, WDR26, NUS1, STK38L, SFMBT1, TSG101, RHOT1, RUFY2, CAPZA2, CPEB2, ATP2B1, EFR3A, FNIP1, PDCD6IP, FRMD6, PALM2AKAP2, USP46, AP4E1, NEDD4L, GPBP1, ZNF367, KAT6A, USP53, MAP4K4, AGGF1, SHTN1, BMI1, CUL3, YES1, XPO1, KTN1, TAOK1, PHC3, SOCS4, FCHO2, PRDM4, MOSMO, RCOR3, RREB1, PPP1R15B, PTPN2, MED1, ZNRF3, MACO1, RNF138, PDIK1L, TMF1, GLUD2, RPS6KA5, SLC12A2, SLF2, RBL2, BAZ2A, SMAD1, CNOT6L, TRPM7, CCNT2, SCAF8, SOS2, LYSMD3, NEDD4, RASA1, MED13, PTPN4, BMPR2, PHF6, DCLK1, CCNE1, GOLGA1, PTCH1, DCUN1D3, RAP2C, UBL3, PHAF1, PRKAR1A, ZNF609, PPP2R5A, TSHZ1, GALNT7, SRPK2, FNDC3B, TOR1AIP1, PAN3, MAGI1, DENND4A, ARID4A, ACVR2B, WASL, SLAIN1, ARPP19, FAM168B, SRCIN1, PABIR2, UBE2B, CREBRF, TOGARAM1, MAP4K3, ZNF654, ANKRD12, UBR1, INSYN2A, PPP6C, PRSS12, NPC1, PPP2R5E, PPM1A, TAB3, TMEFF1, MYLIP, TOX3, NAA30, MAML3, MAML1, KANK1, GAN, DPY19L3, MTF2, ELK3, GNPDA2, AXIN2, SLC44A1, NEK9, TMED7, DNAJC16, AFF1, AP3M1, ALCAM, REV3L, ANKRD50, ZFX, CBFB, BNIP3L, ANKHD1, ATRX, GSKIP, SLC25A24, HEATR5A, SNX2, APPL1, KAT6B, PLEKHA3, TEX2, RUBCNL, DENND4C, CCDC126, BECN1, KPNA4, PCLO, HMBOX1, PPARGC1B, SEMA6D, DCPH1, TRIM23, PDS5B, KBTBD8, UBN2, RNF111, CPEB4, STRBP, HNRNPH2, NAB1, HOOK1, RSBN1L, ARHGEF3, SHOC2, LBR, RSRC2, USP3, COG2, CREBL2, MTCL2, USP38, CNOT6, KMT2C, ZNF449, CEP170, NAA50, TNRC6C, KCNJ3, HECTD4, TNPO1, FUBP3, SLC10A7, FBXO21, JADE2, ZFHX3, EED, SLC4A7, DDX5, CD164, PDS5A, NF1, TJP1, BOD1L1, BCOR, AGO3, TET3, SECISBP2L, PSEN1, KPNA1, UBE2Q2, PDE12, MARCHF8, TMEM9B, SLC16A6, CCDC88A, EPHA3, PHF20, PTGES3, COPS2, SIRT1, SORL1, SETD2, HDGFL3, GOLM2, CDK12, BCL2, HDAC9, MYEF2, POLQ, HIPK1, GIGYF2, HAPSTR1, BCLAF3, SLMAP, POLK, USP47, SPOP, MOB3B, LSM14A, ADNP, SMAD5, BTBD7, EIF4E, PTPRZ1, ZDHHC17, MEX3B, PTPN13, G3BP2, CYRIA, INO80, SAP30L, WDR20, CDK8, SOS1, GATAD2B, STK39, TIA1, NLK, IRF2BPL
Column: supp_gr.178194.114_Table_S11.xlsx-Basal-like-Unnamed_2
Caption: Supplemental Material

Genes (267): NRIP1, MIB1, CDKN2AIP, MAT2B, MTMR10, GTF2I, RNF38, AGO1, UBE2D3, CPEB3, MRTFB, ZNF280D, ZBTB4, TRAPPC8, RCOR3, IKZF4, ASH1L, PLEKHA3, SP1, KMT2E, TRPS1, RNF2, GPATCH8, MIER1, ZBTB44, CTDSPL2, PHF3, PUM2, SRPK2, PHF2, SS18, NOVA1, MAST4, SAMTOR, SYT1, B4GALT6, AGO4, STX12, SETBP1, EGR3, TBC1D12, CELF1, RIC8B, C5orf24, NR3C1, SLC44A1, PCNP, SATB2, ATXN7, LUC7L2, PAFAH1B1, OSR1, AKAP9, UBE2B, GATAD2B, CBLL1, SP3, GOLM2, SLC71A1, UGCG, WDFY3, DMTF1, SPTBN1, TEAD1, ZNF197, IRF2BPL, ZRANB2, ZNF800, SIRT1, LRIG2, EHBP1, CRIM1, UBR5, BICRAL, PKN2, SNRK, HIPK1, SPIN1, ZZZ3, MYB, RMND5A, KIF13A, MBD5, PRKCE, XYLT1, PPTC7, TSHZ1, BRD10, FRYL, OXSR1, CGGBP1, RELCH, PPIP5K2, WDR47, MSL2, MARCHF8, KCNC2, PUM1, NFAT5, HIPK3, DENND6A, ZSWIM6, ATG14, RABEP1, SREK1, FRS2, KAT6A, TMEM100, IRS2, CFL2, LRCH1, SNX13, WNK1, USP14, WNK3, HNRNPH2, CDK17, DCP1A, PCDH19, NSD3, CREBL2, MTMR9, RALA, USP33, ETNK1, MBNL1, NAB1, KIF21A, USP24, SRSF11, JAZF1, SETD2, EPS15, DCAF8, APPL1, JAK1, OTUD4, NEK7, DLC1, SESTD1, ZMYND11, CNOT6L, RICTOR, SMAD2, MAGI1, ANKRA2, ELK3, CLIP4, MOSMO, RBL2, SNIP1, SLMAP, PHF21A, TRPC1, ID1, SOCS5, CPEB2, LSM14A, SP2, ZNF516, GTF2H1, PURA, CSNK1G3, KANSL1, KBTBD2, C2CD5, CREBBP, VEZF1, BBX, FAM133B, UBN2, COPS2, PDE12, MED12L, PRPF38B, RHOT1, HNRNPK, CNOT4, EPC2, NR1D2, DACH1, MED13L, CDC23, BOD1L1, CREBRF, PAXIP1, ZDHHC17, RB1CC1, BLTP1, ARHGEF7, MAML1, MEX3C, WASL, MIER3, FNDC3A, ARK2N, PDS5A, ASB7, ZBTB14, PAK5, TGFBR1, ELF2, SLC4A7, TMEM161B, NFE2L2, EFCAB14, ATXN7L1, CCDC88A, ZNF236, FBXL3, CCDC6, CDC27, RAB12, ACVR2B, FAM120A, PAN3, MAP2K4, TENT2, CCNE2, LRP6, RAB11FIP2, CEP120, STAG2, DENND4C, SMAD4, ANKFY1, KLHL15, RUFY2, CAPRIN1, ADGRB3, LIN7C, TNRC6A, CHIC1, PPP2R2A, IGF1R, PNISR, CLASP2, RUNX1, PAPOLG, CDK12, MEF2A, GNPDA2, PCMTD1, NPAS3, ZNF318, ITSN2, HECTD2, ANKRD12, HP1BP3, TMEM170B, BECN1, AEBP2, RSBN1L, DNAJC16, JADE2, TBC1D19, ULK2, ARHGAP21, DMXL1, CRISPLD1, WWP1, ARMC8, PAX6, FBXL17, MLLT10, RSBN1, HBP1
Column: supp_gr.178194.114_Table_S11.xlsx-HER2-enriched-Unnamed_2
Caption: Supplemental Material

Genes (512): CCNE2, RAB14, SLC12A2, RCN2, GALNT7, HERC3, ZNF326, NR3C1, BCL9, MNT, KMT2E, ZFHX4, PPP1R2, FSTL1, CERCAM, ARHGAP20, LIN9, BBX, SEMA6D, RNF2, EMX2, ZNF367, DIXDC1, AFF1, TRPC3, CENPO, TP53INP1, EZH1, CHIC1, SH3D19, NUMB, DUSP1, IGF1, BCL2, RAB11A, GAN, NAA15, HIPK3, RNGTT, CEP55, SLC22A5, FEM1C, MARCHF8, TSHZ3, XPO1, TNFAIP6, PAN3, GID4, UBE3A, HECTD2, DAZAP2, HBP1, TWF1, SBF2, CREBRF, RUFY2, IRS1, MAPRE1, MAT2B, GAB1, PPP2R5A, TMED7, WASL, SPOPL, PDCD6IP, UBE2B, GOLM2, RCOR3, UBL3, EFCAB14, ACVR1, ATG14, IPO11, CHD1, RAB11FIP2, PTPRD, TENT2, SH3PXD2A, KANSL1, MAB21L1, ANKFY1, PSEN1, ZBTB4, RABEP1, SLC25A24, TOGARAM1, CASZ1, CHD6, KMT2A, TASOR, RSBN1, TBC1D9, SNX2, HOXD8, EPC2, OGA, UBE2Q2, PRDM2, RECK, ZFPM2, CXCL12, RNF138, DHX29, AKAP9, TLK1, R3HDM1, SAMD8, NUS1, CPEB3, TOR1AIP1, GIT2, KLF9, SOCS6, POLQ, ZFX, ADAM22, SYNE1, STARD13, SNX9, ZNRF2, ASAP2, NPAS3, PSD3, CEP76, SP1, RB1, SMAD5, BLTP1, DLC1, NEDD4L, MATR3, PURA, GARRE1, SLC4A7, LIN54, ZFR, BICRAL, PTPN4, TMF1, MIER3, FNIP1, DCAF8, ID1, GRM5, INTS6, FBXO38, COL12A1, RGMB, ANKRA2, FOXP1, GNPDA2, PHF2, SCN3A, SFMBT1, ARID5B, ELK3, ZBTB14, PLEKHF2, BAZ1A, PPP3R1, RAP1B, CLASP2, MTDH, HNRNPH3, ADAMTS6, OSBPL11, BECN1, GALNT15, KIF16B, FNDC3A, STX12, MYB, MTMR9, KIF23, TAB3, SPAST, PPP4R3B, DNAJB4, ZBTB41, GLCE, SLC44A1, QSER1, RBM5, DNAAF9, NR5A2, COL14A1, BNIP3L, PJA2, CPEB4, FMR1, GPM6A, TET3, KDR, BRD10, UBR1, MOSMO, COPS2, UTRN, TACC1, RFX7, YPEL2, BAZ2B, TSPAN18, MYLIP, FERMT2, EGR3, FBXL17, TRIM23, CCNE1, ARFIP1, NF1, AKAP11, RAB8B, E2F5, TBC1D12, JADE2, RUNX1T1, NPTN, NEGR1, FRY, YIPF5, U2SURP, CSNK1G1, PTPRG, LYST, E2F7, SLMAP, ELF2, STK39, ATRN, MEF2C, CAB39, ELF1, CPSF6, BCOR, CPEB2, ACVR2B, FBXO21, SETD7, PPP6C, EED, KIAA1217, LEF1, SRPX, FRMD6, DCUN1D3, SMAD1, CSRNP2, SCYL3, AFTPH, NAA50, CCNG2, TAOK3, ATP2A2, PLEKHA3, SOCS5, PPP3CB, WDR43, LATS2, MITF, CSNK1G3, IKZF4, CERS6, TCF12, NOVA1, PLPP3, ANKRD28, TCF4, ITPRID2, SCAF8, RBM47, FRS2, OTUD1, TSHZ2, BMI1, TMEM9B, CRIM1, BMPR2, HMBOX1, PRICKLE2, MPHOSPH9, ARHGAP32, SNAP23, FAM13B, MIER1, CPD, ATXN1, LYSMD3, USP47, SNRK, SOS1, PHTF2, NBEA, CEP120, SNX13, ZSWIM6, DNAJC16, ARHGEF12, USP53, SREK1, EBF3, ZDHHC17, TJP1, BTF3L4, DMXL1, PHF6, ZNF608, TNRC6C, CTTNBP2, HSPA8, KCND2, VAV3, DENND6A, RALGPS1, CCNT2, SPOP, IRS2, AFF4, IL6ST, CIT, ATAD2B, DCLK1, SYT1, ZBTB1, PWWP2A, WDFY3, SIRT1, SETD2, RNF111, EPHA3, TEAD1, ZBTB18, TRAK2, ANKRD50, JAK1, JADE1, CDK17, ZNF281, PCDH19, KAT6B, RUNX1, NFATC3, RASA1, PIK3C2A, ADAMTS18, HOXA9, TMEM161B, CDK8, YIPF4, BLOC1S6, MAST4, PLCL1, E2F3, SAP30L, GOLT1B, FRYL, LIMA1, RNF11, ZNF697, CHD7, ITPR1, RYBP, UBE2D3, GLCCI1, CCDC126, MSX1, RAB5B, ARID2, MLLT10, PTEN, DENND4C, MAP3K1, RBL2, KIF13A, NRIP1, POLK, CDKN2AIP, KIF21A, PHF20L1, EVI5, CREBBP, BTBD7, COG3, MAGI1, RORA, STRIP1, USP6NL, RACGAP1, ARHGEF3, ZEB1, TBC1D19, PPM1A, RUNX2, KPNA2, CNOT6L, BACH2, UBE2D1, SHOC2, FILIP1L, FCHO2, RBM24, DCP1A, RREB1, FRMD4B, RANBP9, TSHZ1, ZFYVE26, PARD6B, SORL1, TARDBP, RSBN1L, FAM13C, USP33, MRTFB, SELENOT, DCUN1D1, ZNF280D, CCDC85A, PTPN13, IRF2BPL, CERT1, FAM120A, WWP1, NEK9, KLF12, MAP2K4, ZNF197, ZFYVE16, LRCH2, SPIN1, RAD21, NAV3, RPS6KA5, FOXF2, ADGRB3, RHOBTB1, FOXO1, GIGYF2, FAM91A1, RORB, AHNAK, FYCO1, APPL1, KPNA4, CBFB, WDR20, NEDD4, SRSF10, DICER1, BNC2, KLHL28, ETNK1, PLAGL2, LRCH1, LARP4B, HERC1, HNRNPH2, NHS, ZNF800, CCNJ, AXIN2, PCMTD1, RASSF8, MBD5, ATF1, CDC42, TRPS1, MASTL, MED13L, SYPL1, TNRC6A, LRRC17, CBLN4, CCN2, BZW1, MINDY2, DPY19L3, CUL3, CPED1, SLAIN2, NCOA1, HAPSTR1, ZFAND6, ASPN, PEAK1, MAML3, TAF5, PDZRN4, PPP2R2A, PRTG, CLDN12, TGFBR3, REEP1, CREBL2, CASD1, SYNCRIP, RAPGEF4, TSG101, TAF4, C5orf15, CDC25A, FBXL3, ERBIN, RTF1, SETBP1, EYA4, PALLD, ZBTB44, TGOLN2, MAGI3, SEC24B, JAZF1
Column: supp_gr.178194.114_Table_S11.xlsx-LuminalA-Unnamed_2
Caption: Supplemental Material

Genes (730): TGFBR2, MTDH, KIF5B, CCP110, ULK2, BRWD1, FOXF2, CERS6, NRG2, PPP1R15B, FRYL, TOP1, SUCO, CAV1, DMXL2, SIX4, SPOPL, ARK2N, SYNJ1, PRELID3B, GPR137C, FAT2, SLC22A5, DMXL1, SAP30L, MED1, MINPP1, RAF1, DLX5, ZNF532, XPO1, PHF20, CDC27, MED13L, USP32, ANKRA2, UBR1, NIPBL, NEFM, NAA15, TAF4, HEY2, RECK, LOX, ETS2, ARFGEF1, FNDC3B, HNRNPK, MAPK4, SOBP, HTR2A, ADAMTS3, SERPINE2, ZSWIM6, DNAJC13, HNRNPF, MARCHF6, CCDC71L, RBM12B, GPM6B, STAU1, SENP2, TMEM100, AZIN1, UNKL, JADE2, LRRC58, SH3RF3, SBNO1, SETD7, MAP2K1, INO80, ARMC8, POLK, KPNA2, ZFP91, FBXL17, RASA1, MED13, FNIP1, MATR3, HNRNPH1, PHC3, KANSL1, LOXL4, CCNE2, POU2F2, ZNF609, KRIT1, HECTD4, DLL1, TCF7L1, DNAL1, TRMT1L, DOK5, KCNJ2, CCAR1, SELENOI, TLK2, PHAF1, GPD2, RBM12, IGF1, KLF5, ARID5B, FSTL1, SH3KBP1, NMT2, USP37, RAB11A, ESCO1, HIF1AN, ARF6, ZFP36L2, SCHIP1, NOL4L, ARID4B, MTCL2, HNRNPA2B1, VIRMA, ADAMTS5, NCOA6, SEL1L3, RBMS1, UBE2K, HDGFL3, CLTC, MYEF2, KIF23, RACGAP1, PLS3, MRTFB, KIF3B, PNN, CYRIA, ZDHHC17, ANKHD1, RAP2B, PWWP2A, TBC1D15, FAM120A, CALD1, E2F7, CEP41, F3, TRA2B, SLC9A6, HNRNPR, SKI, AKT3, S1PR1, BCL11B, ACSL4, SNX2, BCOR, SLC33A1, IGSF10, APCDD1, RAB5B, RBL1, YTHDC1, TWF1, FAM91A1, YPEL4, PLEKHF2, BTBD10, NUDT11, SLC16A6, HSPA8, FOXQ1, PLPP3, IBTK, CPNE8, LBH, TXLNG, SRGAP1, GRHL2, DMD, CPSF6, TBC1D12, WDR44, CBX3, MIER3, SGK1, TP53BP1, LRRC57, SETD1B, NECAP1, RSBN1L, IPO7, ADAMTS9, ZNF367, CTCF, CHUK, DUSP7, PAIP2, PRR5L, ATXN7L3B, SS18L1, HOXA1, KCNH8, MED12L, ADNP, CTR9, MPHOSPH9, ITFG1, MEX3B, EPHA4, S100PBP, AFTPH, TOGARAM1, CSNK1A1, QTMAN, PPFIA1, AFF2, SLC30A5, TIAL1, SCN3A, TRPM7, AP4E1, SP1, MYCN, CCND2, TRPC3, USP38, GNS, LCORL, COL14A1, RAP2C, ANKRD52, UBE2W, L2HGDH, ELP1, RARB, ARHGAP35, WWP1, SRPK2, RELCH, LARP4, ORC2, GABPB1, CNTN4, WIF1, CDK2, RNF4, LCOR, GLI2, PPIP5K2, GOLGA4, ZNF281, YAF2, RAB21, BHLHE41, NRBF2, SRSF7, E2F8, ANK2, GMFB, KCNA1, NRG1, PHF12, LRBA, ZNF503, ERBIN, SERINC3, DHX15, ZNFX1, MAP4K3, CAPRIN2, LRP4, PARD6B, ARHGAP20, ACVR2A, CLOCK, DKK3, PIP5K1B, UBQLN1, FBXO38, PDE4B, PHAX, USP13, UHMK1, BECN1, YWHAG, KIF21A, HEG1, TSC1, BPTF, SMARCD2, ANKRD13C, UBR5, SLC35F3, ISM1, TNPO1, SON, ASAP2, NHSL1, ADGRL3, SENP7, PLEKHO1, PLAGL1, CLIP4, HOXA10, STRN3, RNF145, MBTPS2, GNAI1, GRPEL2, TMPO, TSPAN18, BDP1, SMARCC2, NLK, ZNRF3, VEZF1, GNA13, SPTY2D1, LRIG3, STK39, CHD1, EDC3, GOLM2, DPP8, G2E3, HELZ, RUBCNL, PGGT1B, FBXW11, OXR1, RHOT1, CHD6, FAT1, NUFIP2, ANKS1B, PPP6R3, NSG1, DDI2, SELENOT, KLHL28, ARL8B, MBTD1, BRPF3, RBM27, KTN1, HMGCR, HOOK1, ATXN2, PPARGC1A, RUNX3, MED14, PURA, HMGXB4, KANK1, NEDD4L, RELN, SIRPA, STAC, LMLN, FIBIN, HOXA9, TMED7, CEP120, ARID4A, CUL3, SPRED1, DCLK2, C2CD5, PPM1A, RGMA, PHTF2, RAB22A, RANBP9, DYNC1I1, CILK1, FAM13B, CNN3, TOM1L1, SRPX, SMC1A, STRBP, DHX29, UBN1, EPHB1, USP6, USP14, MICU3, ARSJ, C5orf15, TNFRSF21, LRFN5, CDC23, SYT1, EFR3A, BLTP1, FBXO21, TMEM33, TRIM37, SMAD5, L3MBTL3, FSCN1, VGLL3, CSNK1G3, EPB41L2, CEP135, ID4, SRSF12, TRIM44, ZDHHC23, OTUD6B, ARID2, GFPT2, KPNA1, B3GNT5, BHLHE22, BOD1L1, IRS1, ZNF318, WDFY3, MYLK, SEC24D, SUZ12, BMP2, PPHLN1, ACBD5, APC, FUBP1, ZC3H7A, SLC2A3, CSNK1G1, VCPIP1, KAT6B, ACTA2, HNRNPM, ZCCHC8, ITGA6, TMEM123, VSNL1, RNF111, RND3, NPAS3, PCLO, SPIRE1, HECTD2, MOB3B, RPS6KB1, SMARCA5, SACS, HAND2, TGFA, LMBRD2, DKK1, CLINT1, RALGPS1, SREK1, RUFY2, MSL1, NUP58, TSG101, WAPL, OSR1, GABBR2, CDK12, PDCD6IP, FAR1, NSD1, POLQ, TOB1, CSRNP2, LUC7L2, NAA25, DNAJB14, KIF2A, NR3C2, ZNF236, ARL4C, SHTN1, IDE, ATAD2, DPYSL2, EIF4E, RGL1, LRRC1, NFIB, LARP1, GNPDA2, PUM2, CREB5, NCOA3, FBXO45, G3BP2, LEMD3, XIAP, ELAVL1, MACIR, EMSY, NCOA2, UBFD1, GPBP1, PRR14L, GPX7, ALDH1A3, CNN1, PALM2AKAP2, BLTP3B, PTGES3, ARMC1, ATP6V1A, LMTK2, AFF4, PDE12, KIAA0232, CLASP2, FGF7, PNRC1, NSD2, TARDBP, VCL, SPRY2, KCNJ3, CANX, DCAF8, PLXNA2, SNX13, TAOK1, NSD3, HOXA3, RABEP1, EGR1, ZNF469, BRWD3, IQSEC1, SCAF11, CAND1, FRS2, CDK13, DDX46, AGGF1, NCK2, RPS6KA3, PTPRZ1, TMEM47, ZFYVE16, PRPF39, ZBTB41, LMO2, ZCCHC2, OSBPL3, DCAF7, BMP6, ADGRB3, LHFPL6, SFXN1, NAP1L3, HLTF, LYSMD3, BEND7, PRDM4, SS18, TEX2, PID1, ZC3H12C, CIT, ANKIB1, PPM1D, NF1, CENPO, TCF7L2, EFNA5, BCL2L2, MAST4, USP46, MEIS2, ANKRD40, GAS1, NCAM1, GIGYF2, PDS5A, RIC8B, KIF16B, CXCL12, GLUD2, ZFAND3, LIN9, CPD, DPH6, DAZAP2, PABIR2, ZFC3H1, SGCE, ARFIP1, SLC6A15, FAM171A1, NPAS2, RB1CC1, ZNF516, CRISPLD1, CCDC47, TNRC6C, MTMR4, MET, ARHGAP28, TGFB2, CNKSR2, NCOA7, SNX27, SP2, PURB, CELF1, RSRC2, MEF2C, LCLAT1, SOX6, TENT2, QKI, MYBL1, PDPK1, LRCH2, NRIP1, ZBTB11, LIN54, SOCS5, PTBP3, LIX1L, RUBCN, GSPT2, COG2, SUPT16H, ADGRL2, PDIK1L, FAM133B, FAM13C, SAMD4A, GOLGA1, HECTD1, ATP2A2, PAXIP1, RBM47, CTDSPL2, ZNF217, PPP2CA, TMEM161B, UBXN2B, TRIM23, SCN2A, RAD21, SENP1, U2SURP, ARFGEF2, TMEFF1, PKIA, USP8, MAB21L1, SNX4, TANC2, TDG, PHF20L1, ZFHX3, SEC23IP, WDR7, GEM, GXYLT1, HIPK1, MASTL, PELI1, RTF1, PRICKLE1, CCDC117, MYB, DPY19L3, RAD23B, PRKAR1A, ADGRA2, SOCS4, INTS2, ARPP19, CELF2, TCERG1, TLE4, PAK5, RYR3, TOX, PTCHD1, GLIS3, AP3M1, NPEPPS, CDK6, ARL4A, PAIP1, NABP1, MOSMO, RBBP7, ID1, HOXA5, DDX5, CNOT6, FMR1, FAF2, GSK3B, UBE2D2, BACH2, NREP, TMEM9B, SYDE1, PTCH1, SRSF2, BAZ2A, GALNT15, CD2AP, KIT, CGGBP1, APPBP2, LMOD1, TRAPPC8, SCAMP1, CPEB4, PDGFRA, CDK17, FUBP3, C5orf24, SRSF10, MAPRE1, MAP4K4, AKAP1, DHX40, RPRD1A, ARHGAP42, SNAI2, SLC10A7, ZBTB6, SLF2
Column: supp_gr.178194.114_Table_S11.xlsx-LuminalB-Unnamed_2
Caption: Supplemental Material

Genes (986): KDM5A, FOXO1, REV3L, UBN2, TRIO, RAB5A, DIPK2A, G2E3, AGO4, MATR3, YWHAZ, MBD5, RGL1, FLRT3, TENT5A, CREBL2, NRBF2, PKN2, CDC42, LRP12, RAP1B, COL4A2, PHACTR2, SYNJ1, GOLGA1, BTAF1, EGR3, MINAR1, RACGAP1, ARL6IP1, PLPP3, YPEL2, DOCK7, WDFY3, C12orf76, FAM120A, REST, SERINC3, PLCB1, MPHOSPH9, GPR85, AFF3, ZCCHC24, AHCTF1, ZNF521, ATF2, NOL4, KIF26B, CPSF6, SPOP, ADAMTS5, SGMS2, PDIA6, MBNL2, CNOT6, SMURF2, SYNCRIP, PAXBP1, ROCK2, RIF1, RBM27, KDM2A, RBMS1, TMEM100, EP300, NBEA, MED13, LIMA1, ARHGAP24, CRK, AEBP2, ITGB8, SUV39H1, WASF1, MYO1B, PLAG1, CEP55, TCF7L2, PPP6C, AURKB, KLF6, HERC1, AHCYL2, TRMT13, DCUN1D1, ERCC6, ELP1, GAN, NPAT, S1PR1, SOCS6, KIF23, EEA1, PDIK1L, DHX40, SPRYD3, RPS6KB1, SACS, TWIST1, PRPF40A, PRDM1, PGGT1B, LRIG2, RASSF2, NF1, ATAD2, FOXP1, MAP4K4, FOXA1, TLL1, MIB1, TSHZ3, MAP2K4, EED, DNMT3B, DCLK2, RAPGEF2, CNTN4, PRDM8, TCF4, RUNX1T1, PRTG, PURA, SEMA6D, MORC3, UBL3, FBXO28, HIVEP2, NAV3, CTDSPL2, BTBD7, ZSCAN29, FMR1, PHLPP2, PTPRD, SCHIP1, LNPK, TOX, PUM2, RAP2C, ORMDL3, TRIM3, SETD1B, PELI1, DDI2, WDR26, ZFX, GNA13, BRWD3, ETF1, CCNE1, NCKAP1, SRPX, FANCA, C5orf24, NEK9, KPNA3, CDK2AP1, ARFIP1, ZDHHC17, TMEFF1, USP48, CRISPLD1, RNF111, BTG2, ACSL4, RAC1, DACH1, PCDH7, FOXN3, TNRC6A, CAPRIN1, FBXL17, PTPN21, BBX, FGD4, EMSY, CELF2, TTYH2, ULK2, NCOA2, MFSD11, TRAM2, HCFC2, KLF10, HAPSTR1, CUL3, MIER1, RYBP, GATAD2B, UTRN, TAOK1, KHSRP, HNRNPK, ATRN, CRTC3, KDM5B, HAND2, WDR44, SP3, COL11A1, CLOCK, FAM13B, TIA1, PTPRG, CPEB3, LHFPL6, TANC2, MSMP, KCTD12, CALU, CHIC1, BLOC1S6, TRPS1, CHEK1, RBM15, GRIA3, CSNK1G1, KLHL15, CHD2, ABI1, GNPDA2, ITGA11, CCNJ, MECOM, TNKS, IGF1, ABRAXAS2, KLHDC10, TBL1XR1, MTDH, CNKSR2, LCORL, FRS2, BTG3, SPRY2, CAPN6, UBQLN1, ZDHHC20, USP15, PPM1B, CELF1, SOX6, REV1, HNRNPLL, DHX15, ATG5, TBX5, UBE2D1, DCLK1, SLC35F5, CTTNBP2, CAMSAP1, SLC1A3, ERGIC1, ITFG1, KMT2C, ATRX, MEF2A, NR3C1, WWTR1, SENP2, RPS6KA5, TET2, CNR1, PCDH17, LAMP5, MACIR, FAM43A, PPP4R3B, PHTF2, RRAGD, GPATCH8, ARID4B, DDN, GLIS3, BIRC6, SPRY1, NEGR1, NLGN4X, TMEM87A, FRMD4B, QSER1, MITF, LUZP1, SP1, KMT5B, MBNL1, CEP120, PPARGC1A, SKI, ELK3, RSF1, HIPK1, CPED1, DEK, TRAPPC8, SNX6, LRCH1, HBP1, MSRB3, RIN2, COL15A1, WDR47, AMMECR1, PHLDB1, PTP4A1, KCNJ2, RAB8B, IGDCC3, BICD2, CCNE2, STXBP5, STX12, CDK12, UBA6, APC, GPC6, DLC1, STAC, ARK2N, PPP1CB, ANP32E, MAP4K3, ARHGEF4, MAGI2, SLCO5A1, TSHZ2, KIF5B, ATF1, INO80D, ZFHX4, COL5A2, KLHL2, MID1, DENND1B, LIMD1, NRP2, RABEP1, HDAC9, ERBIN, FNDC3B, FBXL20, ZNF236, DKK3, SALL1, TRPC3, MED13L, ANKHD1, WAPL, RGMA, CBLL1, ARHGAP20, FSTL1, PLAGL1, SCAF11, RIC1, DNAJB4, TAB3, LYSMD3, ZBTB34, ZFP91, LARP4B, HELZ, PHF20L1, LEF1, SULF1, UBE3C, HEG1, NDEL1, COL3A1, SLC71A1, MYB, GLUD2, CTCF, PCDH19, HNRNPH2, GARRE1, EIF3J, TJP1, EPHA3, INSYN2A, USP6NL, FOXC1, CDYL, HS3ST3B1, ELAVL2, SON, FOXP2, IGF2BP2, GOPC, CERCAM, HECTD1, RASA1, JPT1, FRMD4A, TOGARAM1, CLASP2, BMPR2, GOLM2, NAA15, ITGB1, PPP1R12A, FOXJ3, FERMT2, MOSMO, MARK1, PRDM2, LRFN2, MEF2C, ZC3H12C, PPM1A, DMD, DYRK2, ARHGAP5, INO80, MTF2, CACNA2D1, SPTLC1, RSBN1, BRWD1, KAT6A, LMO2, ARID2, ZNF292, RIOK3, PRRX1, PTEN, PTGR3, NCOA1, TDG, POLR3G, TMEM47, MAP3K1, ANKRD52, TGFA, SPAST, PDE12, ADAMTS6, NHSL1, TNFRSF21, TGFBR2, EIF2S2, ANKRD50, TMEM161B, WWP1, GMCL1, CEMIP2, CCND2, ANKRD12, SUZ12, SBNO1, BLOC1S5, CAMSAP2, GIT2, TM9SF3, LRRC17, DNM3, ATP2B1, SLC33A1, CCP110, RSRC2, ATAD2B, EFNB2, CPNE2, SCN3A, GTF2H1, FAT3, JMY, LRCH2, TXLNA, DDX3X, CDC25A, TACC1, RREB1, CDV3, EOGT, ZNF318, SPRED1, KLF9, GALNT7, SLC9A6, NIPBL, SNX13, PTPN4, IREB2, TAF4, ABCA1, PLCL2, EPHA4, PIM2, SYT1, SYBU, RBM24, HIF1A, KIF2A, OTX1, GNAI1, HIPK3, UACA, UBR5, TARDBP, BCL2L1, CHD7, BMP6, CBFB, CDC27, PAFAH1B1, SLC6A6, ATXN1, CAPZA2, CPNE8, MAST4, YPEL4, SEPTIN7, MMD, BCL11A, TBC1D9, SMARCAD1, ZIC1, CYRIA, RAB5B, TENT2, BPTF, NFIB, ZBTB4, EIF4G2, NEDD4, JAG1, CEP85L, SOS1, SYN2, DYNC1LI2, CEP170, PARP8, BCL2L11, SGPP1, SRSF2, TRIM33, COL1A1, ROCK1, CNOT2, GTF2I, HOXC8, SLC6A1, PTBP3, VCAN, USP32, ANKIB1, RNF11, MARCKS, PEAK1, LRIG1, IQSEC1, CCDC117, API5, CNOT4, PRKD3, SH3GLB1, POLQ, KDM6A, YIPF4, PTPN2, SAMD8, BNC2, DAZAP2, JAZF1, TTC39A, ITPR1, MAGI1, BHLHE41, STK38L, CCND1, UBXN4, EPHB3, RB1, COL4A1, DAB2, EPC2, PDS5B, UHMK1, XPO1, WDR43, PJA2, CPEB1, TAF4B, LCOR, MET, CREB5, RBM26, BACH2, SEPHS1, RAB3GAP2, SMIM3, NAA30, KAT6B, COL4A5, ZNFX1, LBR, ATP2A2, HECA, USP38, VEZF1, CCAR1, GLCE, DYRK1A, RARB, REEP1, PAN3, KIF13A, STAG1, GXYLT1, EGR2, MTF1, ACVR2A, HECTD2, ACTR2, ACVR1, NRIP1, YES1, MRTFB, KCNC4, ELOVL4, NID2, RTF1, NR2E1, CCNT2, PIKFYVE, LARP1, SLMAP, COL1A2, UBE2D3, E2F7, KLF5, ZFYVE26, PDGFB, SGCD, YTHDF3, ACVR2B, TSC22D2, BOD1L1, SETD7, RCN2, RUNX2, FIGNL2, METAP2, ARID5B, UBE2K, SOCS5, DOCK4, ZNF280D, SREK1, E2F3, SCN2A, RSBN1L, PPP1R14C, RNF145, TRIM37, KLF3, KCNA1, SAMTOR, KRAS, RHOT1, G3BP2, NFE2L2, EBF1, NCOA3, RAB10, HMBOX1, FRY, PFN2, TET3, SOX11, OXR1, CCDC71L, SVEP1, IGF2BP3, SATB1, DDX46, CHAF1A, JAK1, SLC4A7, FIGN, WNK3, R3HDM1, TTC14, NUCKS1, PTGES3, TWF1, SRPK2, ADAMTS3, EPAS1, MSL2, CCSER2, SETBP1, ADAMTS7, RFX7, DR1, KBTBD8, PALLD, UBA2, RECK, PIK3C2A, MAF, ZNF711, ASH1L, NAA50, ARHGAP21, PXK, PRKACB, ITGB3, TUBB, WIPF1, ANLN, VCL, LNPEP, EGR1, ARHGEF12, FBXO30, ZBTB18, PRDM10, SOSTDC1, MBTD1, MIER3, AFF4, USP25, CIT, ZBTB40, TLE4, RORA, KDM2B, NOVA1, ADGRA2, CHD6, FUBP3, INTS2, ZEB1, PPM1D, LY75, FCHO2, GMFB, CREBRF, TBC1D19, FAF2, RICTOR, CAND1, LIN54, CERT1, PAX3, IL6, SIRPA, MOB4, FURIN, LENG8, RUFY2, SMAD1, USP37, RBBP6, ZFPM2, OGT, MYBL1, SFMBT1, GABBR2, EFCAB14, SEZ6L, USP34, CCDC85A, KMT2A, DCUN1D3, TBC1D15, PHF6, TUT1, ATXN7, WASHC4, SMAD5, FNDC3A, ADGRL2, ANKRD44, DENND4A, RELCH, SMC1A, SAP30L, HP1BP3, VIM, EDC3, CCDC88A, ZBTB39, UBR3, FOXF2, BCL11B, ZNF367, CREB1, USP46, STARD13, SRPRA, DDX6, RCOR3, SNRK, RBM12, USP9X, PPP2R5E, ASAP1, VPS26A, SKIDA1, AHNAK, SPIN1, TEAD1, CACNB4, PDE7B, GPR156, ID1, TIAL1, TNFSF11, CPEB4, GRM5, GPR137C, ABHD13, ITCH, CDK17, MAP1B, KPNA4, CPEB2, MAP4K5, STRBP, GLS, GAS1, FAM91A1, TRIM2, SEC24A, ARRDC3, COL4A6, FIBIN, PDGFRA, AVL9, TENM1, SPOPL, GABPB1, USP24, BAZ2A, PAPPA, MYCN, KLF12, ANKRD13C, RB1CC1, AGO1, WNK1, SPTY2D1, GJA1, MAPK6, IDE, BHLHE22, TRERF1, RIC8B, DICER1, RCOR1, ADAM23, VPS4B, NUS1, STAG2, TPST1, ALCAM, NLK, SATB2, TNPO1, MEX3B, ZNF420, NPAS3, ARHGEF15, SOCS4, LARP4, CEP57, RHOB, ATXN1L, ANKRA2, FNIP1, SP4, FBXL3, ADD3, B4GALT6, NFATC3, FRMD6, UBE2W, ZFYVE16, BZW1, L3MBTL3, ACBD5, CBLN4, SERBP1, SH3KBP1, GSK3B, MAML1, NUFIP2, PDS5A, CLIP4, RAG1, ASPN, OTUD4, NEK7, IQGAP1, PAFAH1B2, USP19, PLPPR4, NRP1, RHOBTB1, TAF5, PCDH9, GFPT2, BICRAL, HAS2, TP53INP1, GABPA, ACTL6A, SAMD4A, RNF38, SLITRK4, ARID4A, IKZF2, SRSF10, EYA4, LATS2, AFF2, XYLT1, EXOC5, CHD9, PXDN, ARIH1, MARCHF8, E2F2, FEM1C, NR5A2, ESR1, ITGA5, ZBTB10, FBXL4, FGF14, SEL1L3, RBL2, IRF2BPL, ZSWIM6, MOB3B, DUSP7, SECISBP2L, PPP3R1, HECW1, WEE1, ZBTB21, ZNF148, TJP2, HYCC2, AFF1, SIRT1, HCN1, PURB, ERBB4, CNOT6L, SEC24D, DLX5, FILIP1L, BAZ2B, HOXA3, ZFHX3, ZNF800, TGFBR3, DACT1, CDK19, SNTB2, ECT2, MGA, EBF3, STAU1, RAB23, ITGA6, MAP3K2, DIP2C, FAM135A, KDM3A, MORF4L1, RLIM, QKI, CAB39, ANK2, PLXDC2, RUNX1, ATL2, CUL5, ZEB2
Column: supp_gr.178194.114_Table_S12.xlsx-BioCarta-Unnamed_3
Caption: Supplemental Material

Genes (308): BCL11A, MAF, RBL2, PCNP, MAPRE1, FRS2, ZFHX4, DCP1A, GABPB1, TRAPPC8, ANKRA2, CNOT6, ZNF148, RFX7, DYRK2, PELI1, PPP4R3B, ZEB1, BIRC6, CDYL, ZBTB34, PJA2, ARID4A, WNK3, DLC1, SEPHS1, FOXP1, RICTOR, CPEB4, FOXO1, BNC2, BCL2L11, NFIB, HAPSTR1, TLE4, ACVR2B, SMAD1, ATRX, TGFBR2, FBXW11, SAMTOR, LRP6, IKZF4, MIER1, CEP170, FNDC3A, NEDD4, PHF6, SPRED1, MRTFB, SERTAD2, LARP4, KAT6B, WEE1, DOCK4, KPNA3, ID1, ZFX, HECTD2, BACH2, RBMS1, PKN2, WAPL, ANKIB1, SEPTIN7, HBP1, KMT2C, MATR3, NR3C1, CAMSAP2, ZEB2, ACVR1, TAOK1, PDS5B, NEK7, FMR1, BAZ2B, CGGBP1, ATXN7, PTEN, RPS6KB1, TNPO1, ZNF236, ANKRD50, PPM1A, BICD2, UBL3, KIF5B, NCKAP1, CCNT2, NCOA3, KLHL15, MBNL1, MTDH, TBL1XR1, RB1CC1, NAA15, ANKRD17, ARIH1, NCK2, SMARCAD1, ZFYVE26, TNKS2, FOXP2, NPAT, PPM1B, SPTY2D1, TOGARAM1, CSNK1G3, PPTC7, NOVA1, RCOR1, NBEA, UBR3, CPEB2, ERBIN, PIK3C2A, E2F3, ANKRD13C, NRP2, ATL2, ARID4B, AEBP2, EEA1, NUFIP2, ATP2A2, MEX3C, HDAC9, RNF38, HMBOX1, CHD6, TAB3, CDK17, INO80D, DYRK1A, SATB2, TNRC6A, GMFB, DIP2C, ETF1, FOXN3, RLIM, DDX3X, PPP2R5E, CAPRIN1, PURB, GSK3B, ARID5B, ATP2B1, WDFY3, ZFPM2, EPC2, RSBN1, MOSMO, PAN3, ROCK2, FNDC3B, OTUD4, KPNA4, ZNF800, BTAF1, TET3, KLF12, CAND1, ELK3, TET2, MED13, PHTF2, KLHL28, QKI, TOX, SP3, PPP6C, SETD1B, HIPK1, SOX6, BRWD3, TBC1D9, PPP1R12A, USP25, LRCH1, CUL3, ITPR1, CBFB, MAML1, G3BP2, WDR47, CERT1, RAPGEF2, MED13L, BICRAL, PDIK1L, FRMD6, PPP3R1, TBC1D15, FUBP3, SPOPL, YTHDF3, HYCC2, PUM2, SNRK, SP1, PAFAH1B1, RYBP, MITF, CCDC88A, NAV3, SMAD5, RBM12, CPSF6, CELF2, ASH1L, RNF111, TENT2, FERMT2, UBE2W, BBX, TRIM37, ARID2, CSNK1G1, DACH1, ABI1, SUZ12, SAMD8, WNK1, RUFY2, MTF2, TCF4, ZMYND11, CAB39, CHD9, SEC24A, SYNCRIP, MAGI1, LCORL, AGO1, RBBP6, MIER3, CPEB3, ZDHHC17, EPS15, FCHO2, RSBN1L, MAP3K1, ZNF367, MTF1, MEX3B, BTBD7, ZFHX3, LYSMD3, HIVEP2, RORA, STAG2, SRPK2, BRWD1, ATAD2B, SP4, NEK9, PURA, CELF1, SNX13, DYNC1LI2, VEZF1, AMMECR1L, FOXJ3, USP34, PDS5A, EMSY, PIKFYVE, REV3L, LARP4B, CEP350, GJA1, CNOT6L, CAPZA2, CREBRF, ATXN1, SOS1, PLPPR4, UBE2D1, KLF6, MAST4, C5orf24, LRP12, SEMA6D, KDM6A, TSHZ3, AFF4, SLC71A1, ZNF217, EP300, PPP4R2, CTDSPL2, CREB1, FAM13B, DICER1, AGO4, BOD1L1, RBM27, OXR1, KMT2E, SOCS5, UBE2D3, ATXN1L, SOS2, CDK12, LCOR, KAT6A
Column: supp_gr.178194.114_Table_S12.xlsx-CancerCellMap-Unnamed_3
Caption: Supplemental Material

Genes (423): WNK1, SIRPA, CRIM1, PPM1A, ASAP1, DMD, ZFYVE26, PRR15, GPATCH8, PRRX1, CNOT6L, WWP1, SLC24A2, USP6NL, AFF1, CNN1, C5orf24, G2E3, ZNF800, RYBP, ARRDC3, SLC12A2, ATL2, IREB2, SMAD5, SINHCAF, LRIG3, CPEB4, SYNJ1, TCEAL7, ID1, PPP6R1, FBXO28, CPNE2, SCAMP3, PLCL2, SPTY2D1, NRP2, FRS2, RICTOR, MED14, DOCK4, VPS4B, NDUFS1, FAT4, RFX7, ANKRD12, FNDC3B, PPP3R1, USP48, OTUD4, TM9SF3, VEZF1, LRIG2, HBP1, PTPN2, FNDC4, TET2, BIRC6, HIPK3, SEC14L5, BHLHE41, RSBN1, GTF2I, MITF, PWWP2A, NF1, TMED2, ZNF318, BCL11B, CCNT2, ABCD3, MAP3K1, NEGR1, CHD1, ADGRL2, INO80D, GAN, CEP170, PNRC1, SLC35F5, CDYL, DDN, SLC38A2, DDX3X, EEIG1, SEMA6D, AFF4, SPOPL, PTPRD, ZC3H12C, MAGED2, NPAS3, STARD13, YTHDF3, CELF2, COL1A2, LAMC1, MIB1, PRPF40A, LRCH2, EPHA3, ACVR1, FRZB, RAB11FIP2, ANKRD50, GJA1, RECK, WDFY3, EBF1, MSL2, IGSF10, PURB, DYRK1A, DBF4, SECISBP2L, PXDN, HCFC2, NHLRC3, CCDC6, FANCA, WASHC4, GALNT7, PAPPA, USP33, NUS1, NPHP3, BBX, DOCK7, RUFY2, NEK7, AGO4, ZNFX1, ARHGAP20, PTEN, NEK9, PPP6C, HIF1A, SERINC3, KRIT1, KIF5B, SYNC, ARID4A, COL1A1, RNF145, CPEB2, VTI1B, PDIK1L, TET3, UBR3, JAK1, PHF6, KIF2A, CNKSR2, LRTOMT, CHSY3, BSN, BCL2L11, HSPA8, CERT1, DAPK1, CDCA7, ATP2B1, ANKRA2, NCOA3, ATAD2B, PPM1B, PRKAR2A, BNIP2, WEE1, NRK, ZNF532, UHRF2, DNAAF9, ZSWIM6, ARID5B, GCNT4, RAPGEF2, JAZF1, RUNX1, GABPB1, MED26, LMBRD2, ARMC1, COL12A1, YWHAQ, USP12, EXOC5, SLC9A6, SIRAL1, CREBRF, SEPTIN7, KCTD3, FAM13C, PPTC7, LCORL, CCND1, BCL11A, TRIM36, YPEL2, NBEA, CHD9, EPAS1, SYBU, RAB30, DENND4C, ZNF609, KLHL15, MLLT10, TBC1D9, DDI2, FOXO1, SNX13, USP24, EBF3, MIER3, EPHA7, SNRK, LCOR, SULF1, KLF11, FOXP2, PCDH19, APBB3, BAZ2A, RBMS1, AGO3, TNRC6A, FERMT2, NFIB, NAA15, ACBD3, GMFB, RNF111, CPEB3, CAB39, MAPK4, ARID4B, TCF7L1, LHFPL6, RAB14, DHX15, FBXW11, TRIM3, MAML1, TBPL1, LRRC17, SRSF10, ZFHX4, SOCS5, TLCD3A, CCND2, NOVA1, BLOC1S5, TUT1, CPEB1, ANKRD13C, IGF1, BTAF1, SRSF2, ZHX1, TP53INP1, PPP1R12A, HAS2, MOSMO, GSK3B, CELF1, CREM, LRCH1, RUNX1T1, KPNA3, TSC22D2, RNF38, QKI, BACH2, TSHZ3, ACVR2A, OSBPL11, REEP5, GIGYF2, CPSF6, SOS1, TAB3, TMEM161B, PDS5B, SRSF7, DDX19A, SCN3A, FUBP3, SLC22A5, FNDC3A, CHAF1A, TENT2, IDE, COL3A1, RLIM, ASH1L, AKAP11, WDR43, CALD1, BRPF3, CREBBP, MTF2, AREL1, SEC24A, CDK12, MED13, ZBTB4, CEP120, RBM5, API5, PDGFRA, LAMP2, SP4, ZFHX3, FRMD6, SALL1, SEPHS1, PPP1R14C, KRAS, CEP55, LITAF, EEA1, CAND1, MAGI1, BRWD1, HECTD1, FMR1, KLF6, ZNF148, BHLHE22, CNOT6, RGL1, RNF138, ZNF281, ANKRD52, ZEB2, GAREM1, TMEM170B, PIK3C2A, CALM1, PRR5L, TUSC2, ZNF641, KATNBL1, ROR1, TNPO1, SYNCRIP, TANC2, PIKFYVE, RGMA, NUFIP2, BNC2, DICER1, ZDHHC20, NAP1L3, SLITRK4, CORO2B, PDS5A, ERBIN, USP32, ZEB1, PPP1R15B, ROCK2, CERCAM, UBR1, TRIM44, NAV3, CREB1, YIPF4, SPEN, MET, USF3, TCF4, AGO1, EP300, FNIP1, GALNT1, EMSY, ITPR1, IGF1R, LYSMD3, CSNK1G3, RAP2C, PHF20, KMT2C, GOLGA1, SMC1A, ZBTB18, LRP12, RAB10, CAPRIN1, SCN4B, CDK17, RORA, USP42, ZFPM2, MTF1, OXSR1, DYRK2, CTR9, NME6, HEG1, GLUD2, ZNF197, CTDSPL2, FBXL17, ANKFY1, ARMC8, SLC39A6, PNPLA6, E2F3, HOXA10, KPNA4, TOGARAM1, STK39, TRAPPC8, BMI1, ELK3, CORO1C, DYNC1LI2, CTCF, ATXN1
Column: supp_gr.178194.114_Table_S12.xlsx-EHMN-Unnamed_3
Caption: Supplemental Material

Paper: PMC4315299 (part 2 of 9)
